Paper: PMC3154652
Source: Rummagene, which extracts columns of genes from supplementary tables. Genes are given as human symbols even where the study used another organism, and not in the table's order.

Column: v1.xml-Table_2-CD_number
Genes (6): BMPR1A BST2 CD248 CD320 CDH1 MRC2
